Paper: PMC11317183
Source: Rummagene, which extracts columns of genes from supplementary tables. Genes are given as human symbols even where the study used another organism, and not in the table's order.

Column: MCO2-5-e679.nxml-TABLE_2-Unnamed_0
Genes (22): GDE1, UBL7, GAGE10, SPP1, MAF1, CHAC2, SH3BGR, BCCIP, ANAPC15, LSP1, EXTL3, APBB1, PTMS, TSR2, CCDC32, ZSCAN2, C11orf58, AAMP, RWDD1, RDH16, ILRUN, RBBP5
